Gene lists read by software from the paper's tables and supplementary files (Rummagene). Names were converted to human gene symbols, whatever the organism studied; row order is not kept.

Genes (2402): CTXN3, PEBP1, CTSO, CLN8, MYOZ1, CKMT1A, BEX4, LRFN2, FBXO41, B3GAT2, MYL3, GNAI1, IL1RAPL1, PRB2, LHFPL1, CNTNAP5, SYT3, RAMP1, PACSIN3, ZDHHC14, DLL3, MTUS2, SLC24A2, PRUNE2, CRPPA, MCF2L, RIN2, SLC16A14, RGL1, SCN11A, RTN4RL1, KLF15, PPP1R3C, APC, PRLHR, SLC22A5, DIS3L, HIF3A, PDZD4, CNNM2, RTKN, ASTN2, CTNNA2, LARGE1, RANBP3L, TMCC2, N4BP2L1, KCNA2, F5, ICA1L, NCOA4, OAT, PHLPP1, KLHL5, LRRC20, FGF1, COBL, KLHL32, MYH14, EPB41L1, ANGPTL2, NEBL, SLC20A2, GCSH, KIF1A, SPON1, SFMBT2, VIP, PPARA, FKBP8, PHGDH, DPP8, EPB41L3, SLC35A5, PNPLA3, ARHGDIG, SLC5A11, TYSND1, DEMA1, PPM1B, TSPAN8, LIMCH1, SV2A, UBQLN2, NPHS1, TJP1, SATB1, KCNIP2, GABRA1, DGCR2, SCAMP1, P2RY14, CHADL, TAFA4, NCDN, CPNE6, FXYD1, CAMTA2, SORL1, ZNF276, ATRNL1, DRD5, ZDHHC17, CYP2E1, MYBPC1, FOXRED1, BTNL9, PLEKHG3, GJB1, SREBF2, NTSR2, MAGEH1, BBS2, TOX, DLGAP2, ZNF233, UTP14C, CACNA2D1, GTF2H5, PPM1K, NBR1, FHIT, KCNK1, ZMAT4, GABRA2, PTH1R, GPR61, GPD1L, SLC26A8, RERG, BMP2, MAGEE1, NDFIP2, SHC2, SHE, GDAP1L1, FAM181B, PHACTR3, DENND5A, EHD3, SCN1B, SEZ6L, NAPEPLD, PAOX, ZCCHC18, PCDHGC3, SCRT1, PNMA5, SHC3, UNKL, GALNT13, RNF150, APLP1, NDUFS7, PLCXD3, MYH15, REPS2, LY6H, PPP1R3F, PABPC1L2B, SLC9A7, BAG1, TRAM1L1, SDCBP2, BEX1, OR7A5, SCAPER, KCNK3, C11orf68, FLT3, VXN, ATP6V1G2, ABHD4, ZFYVE28, SLC24A3, REEP6, ACSL6, PDE8B, RND2, MAPK9, CBS, GDF1, GRIN3A, PRDM11, PDIA2, ABCC11, PPP1R7, ZNF540, SNX32, PLAC9, SYNPO2, RGS9, TAOK3, STOX2, TTLL4, RERGL, FGF14, RAB9B, MTM1, PPM1H, SMAD7, CCNQ, PPFIA3, CLEC16A, ALDH2, TSR2, PTH2R, RASGRF1, IL34, KLF9, TMLHE, CDKL2, SORBS2, ROGDI, BORCS6, FAM167A, MMD2, SLC1A6, PPARGC1A, KCTD8, FAM153A, HS6ST3, HAPLN2, PRKN, HS3ST2, TSPAN11, LIFR, FMN2, FAM161B, DRP2, ABCG4, TAFA5, OPCML, DAPK2, PRRT1, GPKOW, KCTD4, BMP7, NME3, KCNJ4, CLEC4G, MAP6D1, PURA, PDE1A, SSPN, STIM1, PID1, FAM81A, MINDY2, GFOD1, MAP2, INSIG1, LRP11, DOCK3, MCF2, SST, AJAP1, GABRB2, DLG3, ENTPD3, FSD1L, CES2, CLVS1, CDH22, DIP2C, LRP2BP, OSBPL2, PTPRD, ZMAT3, RNF157, CHN1, FGD4, CLASP2, DSTYK, ATP6V0E2, SYCP2, FGF12, GLT1D1, FCHO1, UPP2, TBR1, VIPR1, EGLN3, RAB40B, BRI3BP, DHCR24, GPR158, MAPK10, KCNH8, UNC5A, FAM107B, SGTB, MAPK8IP1, EMX1, GABRB3, NCOA2, WDR97, SESN1, D2HGDH, KCNA1, RPL3, VAMP2, PTPRB, CLEC2L, NBEA, LRRTM1, MPP7, JPH3, TXN2, ALDH1L1, TMEM121B, SRARP, PLA2G6, SLC7A1, GMFB, CLCN4, HADHA, GRIA4, TNRC6C, PCSK1N, FBXL16, KNDC1, CDC50A, ADRA1B, MB, ANO3, TMX2, TMEM266, ARF3, WNT7A, SOHLH1, TRIM17, RGS20, COX15, DDHD1, CYTH1, BEND6, SYT5, TNS3, ALDH1A1, PTGDS, NAP1L2, EXD2, GREM2, RIPPLY2, GLS2, GRIK2, LARS2, WASF1, MOCS2, EYA1, ANO4, C3orf18, PIK3IP1, KIAA1671, RHOU, KCNA4, NEUROD2, POLL, TMEM94, PEA15, CREG2, AVPI1, PPP1R3D, SASH1, SLC14A1, RORA, PLXNB1, SLC4A10, ABHD12, DLGAP1, SSTR2, CD81, TRIM23, MYCBP2, PRSS3, MBNL2, PDZD2, CX3CL1, LGI3, SDHA, EXPH5, TRIM2, RTL6, NET1, KLK5, FASN, CHRNA4, HTR2C, LGI1, AMZ1, BCAS3, TIMP4, PTPRN2, ENPP5, DRD1, SCN8A, SARAF, SNX29, PVALB, PCDH11Y, VEPH1, SLC25A12, BCL2, HRH3, DYNC1LI2, PRKCQ, ITIH5, PALM, FBLL1, PRICKLE2, GOLM2, GLP1R, ACADSB, IL11RA, KHDRBS2, MATK, DST, EFHD1, CDH20, SGK2, ACO2, TECPR2, CD99L2, USP27X, RUFY3, SHTN1, DMRTC1, PORCN, MAP2K4, GPT, SEMA4G, YPEL4, HTR1A, REEP5, ZNF619, ELMO1, ERBB4, AHSA1, EDIL3, SLC4A9, PTPMT1, CLSTN3, NAPB, NAV3, RGS11, SBF1, IRAG1, PRRT3, ALDH5A1, PRR18, SNU13, TBC1D4, PIK3C2A, NFS1, HEPH, ZNF385B, GK5, LKAAEAR1, DAZAP2, WWC2, HPN, MTSS2, CNP, SLC48A1, PLEKHH1, LRRC1, AMT, TMEM170B, NPM2, AKTIP, TXNIP, SNX31, DCXR, BCKDHB, SDR16C5, DNM3, KCNJ12, APOD, SRRM3, KIF5A, AKR1C3, PARD3B, CHD5, CAMK2G, MCF2L2, RAP1GAP2, MGLL, NECTIN1, GUCY1B1, SOBP, RGS7BP, IDH3A, MAPK8IP2, LRRC3B, ULK2, OSGIN2, NRXN3, SDR39U1, ZMYND11, SECISBP2L, ZNRF3, ZNF25, HSPB8, CRYL1, TRAPPC9, BTBD16, SHISA9, LLGL1, TTPA, GPAM, MXI1, HERC2, STX7, DMKN, KIF3A, FAHD2A, WDR7, PTPN20, LYNX1, NR3C2, CLEC3B, CAMKV, SLC33A2, FADS2, CCT6B, RAB3A, KCNB2, LRRTM3, TBC1D10A, ACBD5, OMD, DPP6, SLC30A10, HS3ST4, ZBTB37, CPLX2, IDI1, PER2, MOV10L1, MYO9A, RAB5B, DISP2, CNTN1, DNAJB2, SYT16, TP53BP2, CDKL1, RGR, NEIL1, MTERF4, HTR1E, DLG2, CPE, BLOC1S2, LPIN1, SEMA6B, CACNG3, CAPN3, TMEM35A, TMEM88, NDRG2, PPFIA2, MGAT3, RAPGEF5, STMN4, GABRG3, FAIM2, PDE2A, PPP2R5B, FGF13, TRIM41, SLITRK2, SYT12, CYFIP2, TMEM121, TSPAN33, FAM171B, GDA, BLTP3B, TERF2IP, CNGA4, PCDHA1, AKAP6, MLLT6, EPB41L2, CAVIN2, HSDL2, SLC22A6, LMTK3, CDNF, PRRT2, RMND5B, CHST15, SLC25A28, HSF2BP, THEM5, ACTL6B, PLEKHA6, EIPR1, POU6F1, NMNAT2, RNF208, MISO1, CAMKK1, VSX1, GLUD1, FAM133A, SFXN4, WSCD2, LGR5, CARMIL3, SIRPA, SYNGR1, SPATA2, TLX1, CMTM5, PLCL1, PCDHAC2, NRSN1, ABLIM3, EIF4E3, SEC31B, TGFBR3, OR2L13, STRC, NRIP3, PKP4, CRHR1, SPHKAP, HMGN5, OSBPL11, P4HTM, HDAC4, CACNG2, GREB1L, UQCRC2, SLC7A11, DOK6, CADM3, WFIKKN1, GNA12, ICAM5, SLC4A4, PLCD3, HMGCR, CABP1, NDN, ESRRG, PHLPP2, CELSR3, PCDH9, PACS2, THSD4, MMP28, CAMK4, PRODH, ZFYVE16, ABCG1, CEP68, KHK, GABRA3, SIRT5, ADAD2, VPS11, RAB11FIP4, HTRA1, ABCB1, SPTLC2, VMA22, SLC7A5, SULT4A1, HDHD2, CBX6, ARFGEF3, SGCD, EDA, PIKFYVE, NRXN1, CABLES1, CLDN5, ERC2, PNMA6A, SPOCK3, CLNS1A, MAL, GDF9, SLC25A4, DTNA, SNX19, MARVELD3, DOCK1, NAV1, FBXW11, ZCWPW1, SLC6A17, ANK3, FMO2, KLHL25, LHFPL4, RPS6KL1, GRIN2C, SCG3, HBQ1, RASGRF2, NF1, GABRG1, ACTR1B, LMTK1, STXBP5, ABHD1, WNT10B, NR1D1, CLIP4, BRMS1L, CSMD1, GPHN, NRXN2, TMEM9B, CPEB4, SYT4, SCARB1, HKDC1, GRIN2B, RIMS2, FRMPD1, PAQR6, PARP3, SLC12A2, NCOA1, MYT1, DNAH1, RBP7, PPIF, EPHB6, PDP2, IQSEC1, FAM107A, SELL, TAPT1, LPCAT4, FAM53B, CD22, EFR3B, PIP4K2A, WASF3, HHATL, CNRIP1, SNAP25, MACROD1, KCNN2, CNTD1, RFPL2, SPTB, PBLD, CUX2, MASP1, RCAN2, KIF5C, HPCAL1, GLUL, MAP3K9, PCDH8, NDUFA5, DDO, KCNK4, XYLT1, FXYD2, PLCH1, VIPR2, MPPED1, MACIR, KLHL3, NT5C2, TUBG2, UGT8, MUSTN1, PCBP4, PLEKHA1, MYRIP, BTBD9, SEMA4B, HAPLN1, ATP6V1A, ATRN, HMGCS1, PON3, CACNA1I, LCN12, MYOM2, DUSP26, GNAO1, RASGRP2, EEIG1, HCFC1R1, SEMA3B, ANKRD46, SCD, SSTR1, PCSK4, RAB26, TAGLN3, RNF103, LRRC8A, SLC2A12, PLXNB3, SLF2, LRRTM2, ATAD1, KLHDC1, PPP2R2B, HLF, ATP6V1H, L1CAM, HOOK1, CYP46A1, NAXD, TUB, KIF1C, FSTL4, TMEM100, UNC13A, MOAP1, EIF4ENIF1, SLC25A35, CALY, FGFR3, MKX, FAM149A, ARV1, FA2H, CHRNA7, MRM1, CA11, SHISA4, KCNQ3, SPATA20, TNIK, ADAMTSL2, CSMD3, LIAS, MED12L, SPARCL1, DIRAS2, HCN1, GRM5, FAM171A1, LRTM2, DGKZ, CARMIL1, ANXA3, HEPN1, EXOC6B, SHANK2, MAP4, C5orf47, NUDT8, GNB5, CYP1A1, HSPA12B, PNMA2, CDKN1C, MRNIP, RALGPS1, FUT9, TEF, SYNGR3, C11orf65, CA10, MAPRE3, GORASP1, NR1H3, POLR2F, SLC49A4, SH3YL1, CYP26B1, SAMD12, PLA2G4C, YPEL3, MPDZ, TPPP, HDDC2, TSPAN15, NOG, ZFP2, CCDC186, NEIL2, PRNP, SMAD9, MAG, FHDC1, RIDA, NGRN, RAB33A, CARD14, DOCK5, MAPT, KCNN1, AFF2, DORIP1, GDAP1, AMN1, TNK2, ELFN2, YPEL2, CCDC144A, GJB5, C11orf71, OPRK1, TCEAL1, TTLL1, MACROD2, TJP2, ATP13A4, KIFBP, RNF125, EPHA8, PTPN23, SCN2A, CAMK2A, C14orf132, ATP1B2, GALNT9, CHGB, FAM131C, FLRT2, RIC3, TTC9B, GREB1, TCEAL3, PIK3R1, BTD, SERP2, NUDT13, SETD3, RIPOR2, SPNS2, INPP1, PPP2R2C, ABLIM2, PSD, ARHGEF4, TSPYL1, AKAP11, SYT14, RASGEF1C, RUNX1T1, DCAKD, IFI27L2, FAAH, RTN4R, EPHA10, TUBA8, LHPP, SOX8, SPOCK1, NECAB1, KHDC1, BRSK1, MYO18A, GALNT17, CGREF1, ZDBF2, KIF13A, MCHR2, SHANK1, CACNA2D3, RNF170, GPLD1, SUGCT, RIMS1, DISP3, GATA5, MARF1, GAL3ST1, EPM2A, ATP6V1D, DAGLA, ST18, FAT3, THTPA, GPIHBP1, INSYN1, LYSMD2, NRG3, SEZ6L2, ATP6V1C1, MBOAT2, TUBGCP6, BRD10, NICN1, FAM169A, PRKCB, FAM13C, DUSP9, RAB37, FCHSD2, PDE4DIP, ZFYVE21, CFAP68, GDI1, HSPA12A, STYK1, SLC44A2, LSS, SMOC1, C10orf90, PHYHIP, RUFY2, NAP1L5, HSPA1L, TSPAN3, ENDOG, MTMR7, CCDC85A, RASGRP1, OLFM1, TP53INP2, BRSK2, ZBTB4, USP2, CHP2, NEFM, PWWP3B, NKD1, GPR62, FAM168A, ACVR1C, CIPC, ANK1, RAB3C, ZER1, KLC2, ANKRD29, VPS52, CAMLG, SYN1, SIK3, HPCA, VAMP4, TP53TG5, FEZ1, TCEAL6, KCNB1, DNAJC6, HSD17B12, DOCK10, POU2AF1, NIPA1, CRYZL1, NRL, MINK1, RPS6KA2, LINGO1, H1-7, NECAB3, TET1, NELL1, ZNF275, PREPL, CRH, SLC25A22, MAN2A2, PDK4, PDLIM5, PALM2AKAP2, ENDOD1, FBXO27, NT5DC1, DOCK9, DNAJC18, DBP, GPR155, DDIT4, TNS2, DHTKD1, CHN2, ST6GALNAC1, CRLF1, DTX4, RSPO2, CSTPP1, ASRGL1, LONRF2, MLYCD, ERMN, DYNC1H1, SPACA5, SMARCA2, SYT13, TSC22D3, GRK3, DACT3, EPHX1, CLEC4F, RHOB, RAB31, ALDH1L2, AMDHD1, GNG3, ADGRL1, BEX2, B3GALT4, LRP1B, HSD11B1L, KBTBD11, STUB1, SCAI, P2RX7, GCAT, ATL1, S100B, DMAC2L, CDH9, KIAA1755, DDX25, MYO10, INPP5A, GRID1, LRRC4C, GABARAPL1, HSD17B6, FBXW10, FADS6, PDK2, NTNG2, RAPGEFL1, PCYT2, ATE1, LMTK2, AQP6, SCN3B, GRM1, MAP7D2, PDE4A, FNBP1, USP11, TTC7B, GABRB1, UBE2QL1, PRPH2, RSPH3, ADRA1A, KCNH1, VPS53, RNF187, KCNMB2, TSC22D4, GPR26, TYRO3, MYADML2, ATP1A2, EDN3, PGBD4, GGT1, MN1, DEAF1, FMNL2, NPTX1, RXFP1, ZDHHC22, PPP2CB, GABBR1, MVD, LDOC1, GRIA1, DAAM2, ARSG, PLCB1, PER3, WWOX, GOT1, TK2, SPAG9, LYRM7, RIMBP2, ARRDC2, PLLP, PAK6, LIAT1, CDH18, SLC25A27, JCAD, MAST3, PAH, SLC1A3, OLFM3, NOXA1, SORCS2, SNX18, PRKAR2B, ELAPOR2, RWDD2A, NALF1, TMEM268, NCOA7, PTPRN, CALCOCO1, NRN1L, SLC7A14, SLC38A3, RBM11, PACSIN1, ADCK1, SREBF1, KLHL2, IPCEF1, NEFH, LMOD1, SNRPN, APC2, BACE1, GPR162, MYORG, NEFL, ZNF839, STXBP5L, CNDP1, KANK3, SLC6A13, FYRD1, NR1D2, NCAM2, SERPINI1, SLC11A2, SULT1C4, GIT1, SH3GLB2, COQ3, CPLX3, TMEM45B, TNKS2, IGSF21, IVD, DRG2, SLCO1A2, GGA1, CIRBP, DCTN1, ADCYAP1R1, LSR, GABRA5, TMOD2, PSD2, GATD3, CPEB3, GUCY1A1, SLC60A1, GPC5, EPN2, AMOT, TMEM144, MYOM1, ARAP2, PRKCE, AXIN2, FGD6, PPP1R12B, SLC45A3, NTRK3, TOM1L2, STXBP1, TMEM59L, CALCOCO2, FBXL15, TLCD3B, DNAJC12, PHKA1, CHIC1, COMTD1, ASPA, CDKL5, SYT9, AK5, ADGRG1, SGPP2, BCAS1, HSD17B8, ALPL, MYO6, NKX6-2, ANK2, GAS2L1, KIF3C, MDN1, GAN, SRGAP3, LRRC7, CDK5R1, USP32, AIFM3, B4GALT6, TTYH2, ZDHHC11, RASL10B, RESP18, NDUFV1, CHRD, SV2C, TMED8, RASD2, SCD5, SGPP1, RAP2A, DDN, AGFG2, ADAMTS8, ANO8, PCDH7, MAL2, MTMR9, MID1IP1, C6orf136, HIP1R, AP3B2, ZNF365, SLC26A9, ADCY2, EEF1A2, KLHL1, MLC1, GALNTL5, ASPHD1, KBTBD6, CRTAC1, ENTREP2, WNT7B, PNMA8B, SHROOM4, ADIPOR2, ABHD14A, SLC12A5, AKR1C1, PRRG1, FBXW4, JAKMIP1, SH3TC2, KLK6, PYGB, SYT1, BLCAP, MTUS1, ZCCHC24, NEURL1, SNCA, PPP3CA, DOC2A, RAB11FIP2, MOG, LHFPL3, RAB2A, BLTP1, SPATA9, CACNB4, ANXA7, OPHN1, GAD2, DPP10, TOGARAM1, DNAH17, TST, TACC1, RPH3A, SLC68A1, ATP6V1E1, ENTREP1, GPR143, KLHDC9, OMG, RAB6C, ARL3, GSTZ1, PCDH20, TFEB, UST, TMPRSS5, LDB2, SLC24A4, CCDC85B, OCLN, PPP1R9B, SHC4, GRIA3, HABP4, SNCB, SLC2A13, SRRM4, TMT1A, BEST1, STEAP2, DHRS12, AKAP19, FRMPD4, NOS1, SLC32A1, DDR1, ZNF536, NTRK2, RND1, AKAP1, OLIG1, PYCR2, HSPA2, ZFR2, NEU4, MTIF3, HSD17B4, ERMP1, GABRA4, CCL19, CXXC4, SLC25A1, FAM110B, ISM1, GPR27, DHRS4, AMPH, ADHFE1, RASL10A, GARNL3, VPS35L, ALOX12B, MRPL43, LMBRD2, PHLDB1, PAK3, GLUD2, P2RX5, NWD2, GLIPR1L2, SGMS1, CCDC184, ADCY5, FBXO3, MYH7B, HAGH, CDC42EP2, SNN, TRIM3, GPM6A, NRGN, GFRA1, NTM, HAGHL, ABTB2, DUSP8, RTN3, ITPKA, PSAT1, KIRREL3, HOXD1, CNTFR, PPP1R3E, DDX17, CACNG8, DGKG, KCNK12, CAMK1D, DUSP7, FGF2, TCEAL4, PIK3CB, CPNE9, GLRB, PTPRA, LMO3, FITM2, PGBD5, DYNC1I1, SYP, VSNL1, MAP1A, STAMBPL1, UNC5C, STAR, LDHB, PCCA, CPNE5, ACAT1, FAM234B, GPRC5B, CFTR, SEC14L5, RALGAPA1, FLYWCH1, LRRTM4, NCAM1, DTX1, GPR37L1, SYNPR, RAB6B, RADX, CORO6, NLRX1, KCNIP1, CD200, RBMS3, GPR19, NEK1, ASF1A, CNTNAP2, CYB5D2, KCNAB2, NXPH3, CLTCL1, SIAE, CNTN2, NUDT2, LRP4, SLC16A9, PIGZ, SYNJ2, PNMA1, CNTNAP1, FXYD4, S1PR5, GNPTG, ALDOC, SETD7, HIPK2, CTNND2, CASKIN2, CFAP410, CPAMD8, DOHH, FADS1, GRAMD2B, SYTL4, DACH2, PNPO, STMN3, RASAL1, RETREG1, PRSS35, EEPD1, USHBP1, SAMD8, SEMA4A, RELN, FDXR, RUNDC3A, ABCA9, FAM13A, ATP2B2, SH2D5, CAMK1G, TCEAL5, MAPK8IP3, PDE1B, ANKS1B, SCRN1, MGAT4C, MAPK3, ATP7B, OTUD1, ARHGEF9, IP6K3, C11orf87, PRKCG, SLC8A2, GRIN2A, SLC23A2, RGS4, TESC, SDS, DTNB, MPI, REEP2, CERCAM, RABGAP1L, SERINC1, DRC11, GPR83, NDUFAF1, BEGAIN, PTPRM, C12orf76, PAPLN, SLC1A2, DMBT1, SGIP1, UNC13C, SFRP2, LUZP2, BID, SPATA7, ANKFN1, PPM1L, IQSEC2, PCSK6, SFTPC, CACNB1, ELOVL7, APCDD1, PLEKHB1, UROS, HIVEP2, CCK, LRFN5, PTPRR, CNTN6, KCNH7, TLN2, THRB, PRKAG2, SPIN3, COX4I1, NEK7, KCNJ16, KCNQ5, EPN3, VWC2, FBXO15, SLITRK5, ST13, RAI2, SLC25A41, SGSM1, OXR1, SFXN5, SLC17A8, PAQR8, NIPAL3, MORN4, GRIK4, TMEM8B, CTSF, SYN3, OTUD7A, APBB1, ZNF708, VPS13D, APPL2, DNAAF9, ASPG, CNTNAP4, NUBPL, GNAZ, MYO1D, BRWD1, GRM7, KCNJ10, CHCHD6, MAP3K10, KCTD21, TMEM130, TRHDE, MAP3K5, SYCE1, SLC9A9, C2CD4C, CHRM5, ITPK1, FXYD7, SLC35F3, TDRD9, ACAT2, DGCR6, SH3PXD2A, VWC2L, NECAB2, VTI1B, EZH1, KALRN, LRRC4, KIF21B, NCKIPSD, NBL1, CRHBP, IGSF8, UBL3, DNM1, RPS6KA5, KIAA0513, RTN1, PTPRT, CSPG5, KCNK10, CAMK2N1, TSC22D1, NDUFB9, GRM3, MFSD6, SLC30A3, SVOP, PRMT8, PDXK, PPP1R1B, CLDND1, GABARAPL2, C2CD2L, ADARB2, SLC25A18, ATP2B3, ME1, TUBA4A, ISCU, HYCC2, ENPP3, PIP5K1B, TRAF3, CACNA1D, NPY, AIG1, PHACTR1, ANKRD55, TSPAN7, HTR3B, KREMEN2, CHRNB2, ZNF366, NDST1, TEX2, ZNF385A, NUDT12, KIF6, NT5C1A, ZNF423, CADPS, ANO5, SYNJ1, PCYT1B, TTLL6, PTPN11, SYT15, HECW2, CRIP3, ZBED3, ADAMTS13, TRAK1, CDH8, SLC8A3, SLC12A4, PLA1A, TPCN1, CDK5R2, SPTBN1, PSME3IP1, RNF141, CNNM3, NGB, ASPNAT, UQCRB, YAF2, AHNAK, DNAJB12, CMTM4, SPRN, BTBD8, ASH1L, TMEM229A, TIMP3, HTR5A, CRBN, SPTAN1, OTC, PITPNC1, TOR1AIP1, FTO, SPRYD3, TMEM151A, LNPEP, CAND2, MAPRE2, JAKMIP3, KCNK7, VSTM2B, CATSPER2, EXTL1, DTWD2, CSDC2, MEGF9, KCNC3, BCL2L2, TLL2, CPLX1, DHCR7, CCS, NSF, C1orf198, STK32C, RCBTB1, ANKRD24, BSN, ARFGAP2, UBR3, MYT1L, PNMA3, NLGN3, MAP4K2, PMVK, DLG4, CLCA4, KLF1, SDSL, VAT1L, SCN2B, RHBDL3, SERPINE2, ASB13, PLIN1, KCNJ9, HES6, ZC3H6, TMEM192, GNAQ, WDFY3, KCTD16, SLC2A11, APOLD1, HPCAL4, PSD3, LARP6, PCDHA5, DIS3L2, KCNV1, RTN4RL2, ZNF483, C18orf32, KCNJ3, SUCLA2, SCHIP1, CDC42EP4, GPRASP2, LYLDT1, CLIC5, PNCK, DSCAML1, CAPN13, SPOCK2, MRPS28, SLC30A4, RAPGEF2, SHISA7, RPH3AL, BCR, CYP4X1, CBX7, ANLN, PPFIBP2, ADAP1, NRBP2, TGFA, TMEM63A, KCND1, ABAT, LCAT, SORCS3, KLK10, FDFT1, PEX5L, PAQR4, PDE11A, KLC1, PPP1R1A, HINT3, OXCT1, SLC17A7, FOXN3, SHISAL1, ADD3, C2orf72, RETREG2, ADAM11, ARPP19, TARS3, WWC1, PPP2R5A, ATP1B1, STX1B, SCRN2, ACSBG1, SNX21, TAFA1, SLC15A2, INPP5J, NKIRAS1, VILL, KCNC2, KBTBD7, GLP2R, KANK4, KYAT1, IKZF5, LDHD, MSRB2, AARS1, KIF12, UBXN1, SLIT1, SOS2, ACBD4, HHIPL1, ABHD6, SLC22A17, PLCL2, IGSF1, HTR2A, PLEKHM3, DAO, KCTD2, CADM2, TRIM8, PDXP, HADHB, TOB2, ACAP2, PPP1R13B, PCP4L1, FXYD6, WDR17, CEND1, SESTD1, IGFN1, VSTM2L, MGAT5B, DGKB, LPA, APBA1, TIE1, PRKX, CRY2, MINDY1, DENND10, CALM1, PRKACB, RFTN2, PEX7, RAP1GAP, GPR75, TMEM135, MTURN, CYP7B1, NDRG4, ABLIM1, KCNJ11, ADRB1, HEY1, B3GAT1, DENND11, CISD1, MOBP, ZBTB16, USP51, INA, SUSD5, FBXO2, HECW1, TSPYL4, GM2A, TMEM163, SEZ6, PTGR2, TMEM196, SHANK3, BTRC, SLAIN1, GRINA, GPR17, PON1, SH3GL3, MAST1, FOXO3, TRPC3, SUOX, GPR146, PEG3, PKIA, TBKBP1, SV2B, MMAB, ESYT3, ZBTB20, RNF146, HMBOX1, DCTN6, TRIM9, GPRASP1, ATP9A, SLC39A10, SYT11, RIMS3, NACAD, RASSF4, ARRB1, CTXN2, SCARA5, GUCA1B, SPIRE2, CHURC1, TOLLIP, RAPGEF3, NDST4, PLPP2, KCNMA1, SLC1A1, USP54, CCDC85C, LIPE, MAOA, FRY, CASQ1, LSAMP, ST6GAL2, ST6GALNAC6, GPM6B, ALDH9A1, RASSF2, CKB, HSPB9, ABR, FLRT1, RELL2, ADGRA1, CAMKK2, ADGRV1, ZMIZ1, CCKBR, AGPAT3, SYN2, CSGALNACT1, PARD6A, KIAA0319, SEC62, DBX2, MYH7, LRATD2, DIPK1C, DNAJC5, SYNGAP1, LANCL1, ASTN1, ALAD, KAT2B, MST1, ABCC8, HPR, CDH10, ASCC1, TMC3, RAB30, CHRM1, PLPP4, MAGI2, SLC25A23, CA7, LRRN1, MAP7, SIK2, RAB6A, PTPRH, DBNDD2, FOXO4, CHST1, CTNNA3, MADCAM1, SIDT1, GLRA3, SNAP91, ENHO, FOXRED2, ANKRD16, RYR2, KCNAB1, ATP6V1B2, KAT2A, PGR, BBS1, TSPOAP1, RHOBTB2, ADAMTS19, DZIP3, TNNT1, TMEM145, EMX2, RUNDC3B, CCDC159, TNKS, PPP1R16B, PFKM, SMPD3, WBP2, SLC39A11, SNCG, ANKRD40, NALCN, FN3K, PSTPIP1, APOE, ALDH6A1, SLC38A1, EEF1AKMT2, CACNA1B, KIF13B, GRAMD1B, TAMALIN, SLC1A4, CHRDL1, DCLK2, FGF9, PSTK, MSX2, PRELP, ITPR2, LYPD5, TTBK2, ACACA, IGDCC3, PCLO, FEZF2, ARNT2, NPTXR, TAFA2, TRPM6, RB1CC1, PHYHD1, PITPNM3, TBC1D12, GATA2, TSPYL2, ATP10A, STARD10, PNMA8A, ABCG2, WFS1, TRPV6, SCG5, STON2, ATCAY, RXRG, FRS3, DGLUCY, SEMA3D, GNG7, ADAM22, SPX, FSTL5, BAALC, KCNMB4, NGEF, ZRANB1, NUDT18, RGL3, SIDT2, B3GALT2, BORCS7, SUSD4, EML2, JADE2, CA4, TLCD4, CALB1, ATP8A1, KANK1, ATP10B, RBP4, SEMA3G, APOM, GNAL, ZMAT1, SLC6A12, TF, PXK, KLK7, NALF2, MFAP3L, IL17D, PTPN5, DAND5, ENPP4, PCBP3, PNMT, TUBGCP2, DAPL1, VAX2, KCNH3, NLGN1, TNR, CCDC13, PODXL2, MICAL3, NLGN2, C1QL3, GCLC, EGR4, ELOVL4, NOSTRIN, EFHB, OPRL1, OLFM2, ECE2, SORBS1, PRKAR1B, GRIN1, PDZD8, CNTN4, KCNIP3, SPTBN4, GPR22, CASKIN1, ACHE, ZHX3, OLFM4, RUSC2, RYR1, ST8SIA3, DNAJC27, PC, PAIP2B, GABRG2, EVI5L, EPOR, HAPLN4, NUAK1, POLR3H, ASMTL, TTLL11, ATP6V0A1, KCNC1, PRX, MATCAP1, GABBR2, PPP1R9A, CHDH, SLC7A4, RAPGEF4, OGDHL, INPP5F, NKAIN4, RFPL1, NAP1L3, MMUT, ATP5F1D, MEGF11, SLITRK4, SFTPD, HEXIM2, TM7SF2, ARHGAP5, ZBTB7A, RALYL, SPR, ARHGAP23, AP4S1, GAMT, C16orf86, GHITM, TBC1D5, LETMD1, STX1A, ENPP2, PPP3CB, SCAMP5, ABCA3, KLHDC3, RBSN, PYGM, XKR6, THRA, PLCH2, SLC6A1, TMEM125, LDB3, SALL2, LRP2, GDPD1, PRDX5, ACOT2, FAM124A, SEMA4D, TCEAL2, PHYHIPL, COG1, TMCC3, GSTO2, FYB2, NPDC1, ABCA2, PAAF1, GDF10, MYO5A, CDC42BPB, BEX5, CSRNP3, NUDT7, DDHD2, MMP24, NPC1, ADGRB3, CAB39L, GHDC, OPALIN, PEX16, BOK, PIK3C2B, MPP2, DNER, DGKE, TULP4, MRAS, LIX1, NKAIN2, UBL7, KSR2, UNC80, ARHGAP26, PRKCZ, PCDHB4, CNNM1, EIF3L, TMEM132D, PIP4K2B, SPIRE1, SNPH, CRIPTO, SLC2A4, PELI3, ALCAM, PPP4R4, HPSE2, HEPACAM, FLVCR2, TBX6, SYCE2, TMEM232, PDZD7, MAPK12, SLITRK1, CIT, ATOH8, ZBTB47, GABRD, CIDEA, LIMS2, C1QTNF4, CLTB, HERC1, SLC27A1, NDRG3, CMBL, ARHGEF17, GRIA2, CPT1B, PI4KA, UNC119, FGF11, RPS6KA6, USH1C, SGSM2, MOCS1, SLC29A2, SMOX, TPD52L1, MVK, TPPP2, MRO, LRIG1, STXBP6, PAQR5, COMT, MADD, SH3BGRL2, S100A1, TSC1, CRYM, GJC2, FGFBP3, HMGCLL1, ATP8A2, SPTBN2, KCNN3, BIN1, FUT1, SLC9A6, HDAC11, OSBP2, GJB6, CPEB1, ANKFY1, BSPRY, PANX2, STUM, CAMK2B, GNPTAB, TINAGL1, ACSS1, RGS7, SLC14A2, RTBDN, C1orf115, PRKCA, DMXL1, CBLN2, ERBB3, SMIM43, EFS, SHD, SH3GL2, CEP350, MBP, CALN1, ANGEL1
Column: 13045_2021_1124_MOESM2_ESM.xlsx-Sheet1-Overlaped_genes_negatively_correlated_to_YTHDF2_in_4_dataset
Caption: Considering that the most well-characterized role of YTHDF**2**  Additional file 2. Identified genes that were negatively correlated with YTHDF2 expression

Genes (76): NFKBIA, BRMS1, UBXN1, CHUK, DAP, RWDD3, NFKBIB, TMSB4X, COMMD1, KLF4, TRIM21, NLRC5, BMP7, NLRP12, ARRB2, PARP10, CAT, ZC3H12A, NLRC3, PRMT2, PYDC1, CYLD, PTGIS, HAVCR2, TCEAL7, SIRT1, TRIM37, NLRP2, LRRC14, ANXA4, TAX1BP1, IRAK2, CDK5RAP3, UFL1, FAF1, IRAK1, G3BP2, FOXP3, TNFAIP3, ITCH, CARD8, PIAS4, CD200, IRAK3, COMMD7, RBCK1, GFI1, CCDC22, PSMD10, TRAIP, NLRP3, ZNF675, NWD1, NOD2, PELI1, PRDX2, DAB2IP, NFKBIL1, AIM2, CYP1B1, NR1H4, SETD6, ARRB1, PYCARD, MAP2K5, TRAF3, IL10, CMKLR1, USP7, FOXJ1, ADORA3, COMMD6, CACTIN, CHP1, DDIT3, CDKN2A
Column: 13045_2021_1124_MOESM2_ESM.xlsx-Sheet1-Gene_that_negatively_regulate_NFKB_signaling
Caption: Considering that the most well-characterized role of YTHDF**2**  Additional file 2. Identified genes that were negatively correlated with YTHDF2 expression

Paper: PMC8272379
